Paper: PMC5469151
Source: Rummagene, which extracts columns of genes from supplementary tables. Genes are given as human symbols even where the study used another organism, and not in the table's order.

Column: Table2.DOCX-0-Gene; fphys-08-00400.nxml--Gene
Caption: 169 variants passed our selection criteria in our patient and control group (Supplementary Table **2**)  Click here for additional data file
Genes (22): SMAD6 ROBO2 NOTCH1 GATA6 ROBO1 ELN MATR3 GATA5 NOS3 ACTA2 GATA4 TGFBR1 MAT2A FLNA FBN1 TGFBR2 TGFB2 MYH11 ACVR1 TGFB3 SMAD3 NKX2-5
